Paper: PMC10750418
Source: Rummagene, which extracts columns of genes from supplementary tables. Genes are given as human symbols even where the study used another organism, and not in the table's order.

Column: Table_2.xlsx-Sheet1-Table_S2_The_activity_of_transcription_factor_regulatory_networks_in_B_cell_subgroups; Table_3.xlsx-Sheet1-Table_S3_The_regulatory_specificity_score_RSS_of_B_cell_subgroups
Caption: Click here for additional data file
Genes (352): CREB3L4, ELF3, MAZ, STAT1, ZNF362, SALL2, KDM5A, SPI1, NR2F6, YY1, FOXC1, MTHFD1, POU5F1, XBP1, ZNF23, ARID3A, NFYC, ZNF391, MTA3, ZNF143, HIVEP1, HINFP, ZNF426, TAF1, ZEB1, GTF2F1, PAX5, NR3C1, PHF8, TEF, IRF8, E2F5, SMC3, IRF1, NRF1, ZBTB17, WRNIP1, RFX1, CBX3, YBX1, ZMIZ1, SREBF1, CHD1, SP1, SREBF2, ZNF524, SAP30, TGIF2, ELF4, SMARCC1, MAFG, E2F1, BMAL2, ZNF12, ZNF227, TBX21, UBTF, THAP1, ZNF768, ZNF408, ZNF808, BATF3, IRF2, ZNF66, IRF7, RUNX3, EGR2, DEAF1, TEAD2, HIVEP3, TFAP2A, TFEB, POLE4, CUX1, BACH1, REL, BORCS8-MEF2B, ZNF221, NFKB2, SUPT20H, MEF2D, TP53, JAZF1, JUND, ZSCAN16, PBX3, JDP2, HMGB3, ATF6B, TFAP4, CREBL2, NFE2L2, ZNF154, PRDM1, ZNF208, STAT5B, CEBPZ, CREB5, KLF16, ZNF615, GTPBP6, ETV6, MYBL2, MEF2A, E2F2, ETS1, SPIC, BDP1, RFX5, KLF11, ARNT, E4F1, STAT4, ZBTB7A, SPIB, STAT2, E2F8, FIZ1, GTF3C2, BHLHE40, NFIC, USF2, IKZF1, ZNF579, EP300, IRF5, MZF1, ZNF91, SHOX2, JUN, OVOL3, CD59, ZNF497, BRF1, CREB3, FOXJ2, ETV5, CHD2, IRF9, PPARA, NELFE, ETV3, FOSB, FLI1, IRF4, PSMD12, RAD21, ZNF410, EGR1, HOXB4, RCOR1, TCF3, RELB, SP2, NFKB1, HOXA3, SP4, HMGN3, PQBP1, ZNF274, ZNF460, ELK3, MGA, ZBTB7B, ZNF239, ZNF879, EZH2, ZBTB33, NFYA, MAFK, TFE3, SOX7, PPARD, MAX, PAX6, MEIS2, TRIM28, PKNOX1, PPARG, HIVEP2, JUNB, MYC, ELF1, BARX2, FOXP2, ZNF513, ZXDB, CREB1, ZNF76, ZNF585A, RBBP9, CLOCK, TFDP2, MEF2B, NF1, KLF2, BHLHE41, DMAP1, SOX4, ZNF267, ZNF607, MYPOP, THAP11, PML, ATF5, ZNF26, RBBP5, SIN3A, HOXA10, GTF2B, KLF8, NFATC1, E2F3, PATZ1, HSF1, NR1H2, TFDP1, KLF12, RFX2, BHLHE22, FOXO3, FOXN3, H2BC15, THOC2, CNOT6, RARA, TRMO, BRCA1, POLE3, FOXK1, TP63, ZNF429, ZNF419, SMARCA4, KLF10, XRCC4, ZNF384, NFYB, FOXP1, TP73, ZNF317, CEBPB, TCF12, STAT5A, FOXO1, BRF2, HOXB7, SOX30, KDM4D, FOXJ3, HMGA1, TEAD1, IRF3, RREB1, TBL1XR1, NR1D1, SUZ12, NR2C1, POLR2A, STAT3, ATF1, ZNF148, HDAC2, SMARCC2, BCLAF1, PAX8, TAF7, BATF, CEBPD, HOXB5, RUNX1, SETDB1, ATF2, ZNF197, ZFX, POU2F2, NUAK2, ZNF33B, DMRTA2, ELK4, CREM, PURA, EGR3, ATF4, ESRRA, GABPB1, RFX3, GABPA, ZNF345, KDM5B, TCF4, MYBL1, MIOS, ERF, KLF9, SP3, HOXB6, NR2C2, SRF, ZBTB38, HSF2, ZBTB5, GATA4, MYEF2, FOXK2, ZNF329, ZNF266, ZNF235, NFIA, POU2F1, USF1, SOX12, ELF2, POU3F1, REST, KDM2B, BCL3, ZNF784, TBP, NR1H3, FOXN2, DBP, ATF3, E2F4, ETS2, HNF1B, POLR3G, ZNF878, SIX5, BCL11A, ELK1, MXI1, CTCF, ATF6, RELA, TBX19, NFATC2, KLF13, NFE2L1, HCFC1, GATA3, HDAC6, CNOT3, PITX1, MTF1, HES1, CREB3L2, AHR, ZBTB26, EGR4, E2F6, FOS

Column: Table_4.xlsx-C4_gene-Table_S4_Specific_genes_of_cluster_4_for_ssGSEA
Caption: Click here for additional data file
Genes (53): AURKAIP1, ATP5ME, MZT2A, ATP5MJ, ATP5PD, C12orf75, GTSF1, DUT, CCT7, ILF2, TALDO1, ANAPC11, YWHAE, CCT2, COX17, CCT5, ATP5IF1, LBR, CKS2, PRDX3, NDUFAB1, PA2G4, NHP2, XRCC5, LSM5, MRPL51, CKS1B, TUBA1B, MACROH2A1, HSPA5, NDUFB3, SMC4, ATP5F1A, ATP5MK, PTTG1, HMGB2, PSMB2, DDX39A, MDH1, RPA3, YWHAQ, STMN1, CYC1, ATP5PF, CACYBP, NDUFA2, TUBB4B, RANBP1, SEM1, PSMA4, SNRPC, NUSAP1, VDAC1
